Paper: PMC6193325
Gene lists read by software from the paper's tables and supplementary files (Rummagene). Names were converted to human gene symbols, whatever the organism studied; row order is not kept.

Column: 8916938.f1.docx-1-Gene_name
Caption: Table S1: 162 bioactive compounds in XFZYD. Table S2: target proteins of XFZYD. Table S3: TBI-specific proteins. Table S4: 119 potential compounds of XFZYD for treating TBI. Table S5: docking result of 18 target proteins with 91 potential compounds. Fig. S1: the exact binding mode between active ingredients and protein targets obtained from molecule docking. (A) AKT1-quercetin, (B) CDK1-quercetin, (C) GSK3B-FA, (D) F2-glyasperin B, (E) NOS3-1-Methoxyphaseollidin, and (F)ACHE-(-)-Medicocarpin  Click here for additional data file
Genes (137): PIK3CG GABRA5 PGR OPRM1 ACHE HTR2A AR GABRA2 ICAM1 NOS3 PDE3A CHRM4 CCND1 CASP9 GABRA1 LYZ FOSL1 HSD3B1 PRKCD PRKCA GRIA2 F2 CD14 CD40LG GSK3B MMP1 KDR EIF6 GABRA3 NFATC1 NCOA2 LACTB MCL1 AKR1B1 ADRB2 ADRA1B IL10 TOP1 IL6 BBC3 BCHE PDE10A CDKN1B SLC6A2 BCL2 BIRC5 AKT1 KCNMA1 CHRM2 RXRA CDK2 MMP9 RELA KCNH2 TDRD7 CHRNA2 INSR CHRNA7 FOSL2 ESR1 SLC6A3 PRSS1 ESR2 GATM GSTA2 MAOB CA2 TEP1 PTGS2 GABRA6 F7 NR3C2 ADRB1 F10 MDM2 FOS VEGFA PPARG CHRM1 NFKB1 IL4 SLC6A4 MMP2 MAPK10 CAT CYCS CASP3 CCNA2 MAPK1 JUN ADRA1A EGFR NOX5 PON1 ALOX12 SCN5A DRD1 BCL2L1 ADH1C PTPN1 DPP4 CCNB1 CHRM5 PRKACA NUF2 FN1 CASP7 FABP5 ALB CTNNB1 ADH1B NR3C1 EGLN1 APOD IL2 XIAP PTGS1 BAX MMP10 HMOX1 MAPK14 APP PLAU LBP TGFB1 MAP2 ADCY2 GSTA1 IFNG CHRM3 CASP8 TOP2A PIM1 CDK4 MET CHEK1 GOT1

Column: 8916938.f1.docx-1-Gene_name_1
Genes (140): LDLR ADIPOQ CTSD STAT3 RB1 STAT1 IL1A SLPI GSR GSTM1 TIMP1 MGAM HIF1A POR CREB1 PPARD NCF1 AKR1C3 DUOX2 HSD3B2 PRKCB CXCL8 OPRD1 CYP3A4 OLR1 CD163 PRSS3 SOAT2 SOAT1 HMGCR PARP1 NFKBIA PSMD3 PTEN AHR CYP1A1 MT-ND6 THBD NPEPPS BACE1 RUNX2 RUNX1T1 E2F1 FASLG MAPK8 SOD1 SYNGAP1 LTA4H HK2 CAV1 PYGM CYP1A2 IL1B ABAT CTRB1 SERPINE1 HSPA5 EGF HAS2 CDKN2A PTGER3 IRF1 MAPK3 PCOLCE ACACA CES1 SULT1E1 RASSF1 IGF2 NKX3-1 SREBF1 ABCC1 COL1A1 CYP1B1 E2F2 TNF EPHB2 ATP5F1B F3 PLB1 ADRA2A MTTP SPP1 IKBKB PPARA ODC1 SELE RAF1 UGT1A1 NQO1 HTR3A HSF1 PLA2G4A PLAT AKR1C1 BAD VDR COL3A1 CYP19A1 ACP3 ADH1A DIO1 CHEK2 NOS2 DCAF5 PPP3CA HSPB1 FASN SIRT1 VCAM1 XDH VCP ABCG2 PKIA CDK1 SLC2A4 ALOX5 CCL2 CXCL2 CXCL10 MPO CHUK CLDN4 CRP ERBB3 NR1I3 ADRA1D NCOA1 NFE2L2 IGFBP3 SLC6A1 CXCL11 GJA1 RXRB HERC5 GSTM2 APOB MAOA ERBB2 AHSA1

Column: 8916938.f1.docx-2-Gene_name
Genes (239): NEDD4L STUB1 DYNLL1 SPTAN1 HNRNPU CAMK2A LTA PRKCE GAB2 DRD2 TANC1 CAMK2G PPP2R2A SHC2 TRAF1 PPP2R1A AKT1 CRYAB CRKL YWHAQ NPHS1 LTB SUMO1 PIK3R1 KARS1 AP2M1 HTT LRP8 PF4V1 AP4E1 STX1A RPS6KB1 RAP1A CAMK2B DLG3 KRT18 PRSS3 TGFB1 NLRC4 TRAPPC11 BDKRB2 PRKCG TNFRSF1B TNFRSF1A DICER1 TRAF6 GCN1 NANOS1 TJP1 OR3A2 KIDINS220 MAGI3 FRS2 GRIN3B DRD1 APBA1 NCOA3 TRAF2 PDIK1L PIK3CA PSEN2 RYR2 LGALS2 CROT HOXB2 CSF1 SOD1 DNM1 TNFRSF14 HRAS IFNG SLC1A5 ARHGAP32 GRB2 MAPK3 FLOT1 CNOT1 PRKCB PLCG2 CLCA2 CALM1 SPAST SH2B1 GRIN3A APC CSNK1A1 TDP2 CANX PATJ CAV1 ADAM17 PDZRN4 CAMK2D PDK2 DNAJA3 EGFR BMX PLA2G4F NF1 CACNA2D3 PCDH1 NEFH FUS PDLIM5 DNAJB1 MATK YWHAG DMD LAT SMURF2 RGS3 UMOD RNF19A ADAM9 TNF RACK1 GIPC1 PTPN4 TPR HSPA1A TTN SHC3 SH2B2 GNAO1 DCN CAPN1 AP1M1 SHC1 TRAIP CASK PALB2 SACS MYH9 ZNF292 DUSP4 GFI1B UBE2D2 NUMBL PLAT PRKCA JARID2 FANCD2 PPBP ACHE ACTN2 SCN5A CAMK2N1 MAPK8IP2 GRIN2D DGKG TRIP10 SQSTM1 PLCG1 DLG1 MYL4 CLTC RGS12 CDK5 BABAM1 HOMER3 STAT1 EXOC4 RAP2A CDH2 ERBB4 SPATA31A7 LIN7B IRS1 PPP3CA RPS6KA3 SLC9A8 THRAP3 IL16 GRIN2A SP3 NGF RASA1 SRC MAPK1 NEFL SLC6A3 SYNGAP1 HOMER2 AP4M1 RESF1 GNB1 PTPN1 NTRK1 ACTN1 MAP2K2 UBB ITGA2 CEP44 GRAP2 CABLES1 PRTN3 SGO2 SNCA SH3BP5 GRIN1 LDB3 MMP17 CTNNB1 LIN7A PPP2CB PEG3 CAMTA1 RAPGEF1 LTBR GRIN2B BBC3 TGFB1I1 TRAF3 TUBA4B TIAM1 EPHB4 PCED1B LRRC7 EPHB2 CIT DLGAP4 RIMS1 RASGRF1 CACNA2D2 SLC25A13 BCL2 RANBP3 SGK1 MAP2 NGFR SORBS3 DLG4 PRKN INA SLA2 PTK2B RANBP2 AKAP9 MYLK3

Column: 8916938.f1.docx-2-Gene_name_1
Genes (235): IGDCC4 APOA4 ELP1 NOS3 UCHL1 GNA11 TSC22D1 AKAP8L APOC3 NID1 CTSD SPON1 FGA DCD OPTN PRPF40A NSF TLN2 CBS SETX CLU LDLR EXOC6 CTCF SH3GL3 GAPDH NUMB DDB1 COL4A5 FN1 ITIH1 GJC2 TP53BP2 IDE PHC3 OR8D2 SERPING1 KRT10 TTPAL HSPA8 F8A1 COL4A2 HAP1 FEZ1 APBA2 GFAP MAPK8IP1 CFH TM2D1 SMAD3 CTSB BLMH FICD UTP14A CDCP1 AMPD3 A2M PPP2R5A CASP8 MAPT SAP30 GPC1 CREBBP TUBA4A KLK3 PPM1A CASP1 SIN3A LRP1B ITM2B KRT5 LDLRAP1 NAE1 REST CTSL AATF YWHAB RLF APBB3 DERL1 KRT16 HIP1 PIAS4 CEP126 LRP2 YWHAZ AGA LRP1 F12 TBP TUBB SMAD4 APOE KRT14 PRNP CASP4 SERPINA3 MBP PHKG1 KRT6A MAP3K10 CFB TGM2 COL1A2 BGN KRT9 PACSIN1 STXBP1 COL25A1 STAU1 CNTF AGTR1 APOA2 SCARB1 ACTB FBLN1 SP1 CHRNA7 CFD PPIA CST3 F7 ZDHHC17 KLC1 PIN1 PLTP QTRT2 GSN UCP2 CRMP1 CDK1 LAMA1 S100B CACNA1I OGT ADRA1B MTSS1 TCERG1 HMOX2 TTR PLAG1 GSK3B HADHB KNG1 SYMPK PRPF40B ST13 PFN2 GRK5 PPP2CA F2 TGFB2 ACE APOC2 ZNF232 PKN1 KRT6B NCOR1 CRB1 CACNB3 GPRASP2 MED31 CTBP1 SCAF1 CASP3 HSP90AA1 CDC45 BACE1 VLDLR PRSS2 COL4A6 HIP1R ALB CALR OR2T6 GIT1 PRKCD XRCC6 GRK3 UBE2K HTRA2 PPP5C GABBR1 CHKB NOS1 DAB1 HYPK APBB1 NECAB3 HSPG2 TAF4 DCTN1 CHD3 HPX SH3GLB1 MAP3K5 SLC1A3 GARIN5B AP2A2 EPB41 KCNMA1 KRT1 APOC1 BACE2 PGAM1 CASP7 ITGB5 HSD17B10 COL4A1 UNG PPID PDE4B CACNA1B SPTB NCSTN KRT13 KIAA0232 HP KAT5 MARK4 GSK3A MIA2 NEFM APP OBSL1 H2AP APOA1 CASP6 GRK2 GRK6 SNCB GRK4 AHSG COL4A3 ATM

Column: 8916938.f1.docx-4-Proteins
Genes (18): CASP8 F7 ACHE PRKCB MAPK3 TNF MAPK1 CHRNA7 GSK3B BACE1 AKT1 PTPN1 NOS3 F2 PRKCA CDK1 CASP7 CTSD

Column: ECAM2018-8916938.nxml--Unnamed_0; ECAM2018-8916938.nxml--Unnamed_2
Caption: 10 candidate compounds and targets to treat TBI were showed in Tables 6 and **7**  Top 10 potential targets of XFZYD for treating TBI according to 2 centrality indicatorsCALMSCN5AGSK3BF2BCL2CASP3F7ACHEADRA1BNOS3
Genes (9): SCN5A F2 ACHE NOS3 GSK3B ADRA1B CASP3 BCL2 F7
